Source: Rummagene, which extracts columns of genes from supplementary tables. Genes are given as human symbols even where the study used another organism, and not in the table's order.

Genes (9): CFL1, DSTN, FABP5, G6PD, HSPA8, KRT1, KRT10, PTMA, RPS3A
Column: 41419_2021_4200_MOESM4_ESM.docx-0-Gene_Name
Caption: the present study, an RNA-pulldown assay was used to find the proteins binding to WFDC**2**  The top 10 WFDC21P RNA-binding proteins in perceived credibility identified by mass spectrometr

Paper: PMC8487428
